Paper: PMC6590108
Gene lists read by software from the paper's tables and supplementary files (Rummagene). Names were converted to human gene symbols, whatever the organism studied; row order is not kept.

Column: Table_2.xlsx-sheet1-Table_S2_Genes_positively_correlated_with_the_CTC_count
Caption: and data processing” within the Materials and Methods section for details; Figure 2A and **Table S2**  Click here for additional data file
Genes (216): CLEC4E, ARHGAP29, IRAK3, FKBP5, NEURL1B, CD93, RBP7, BECN1, SERINC2, ATP2C2, XRCC5, GNMT, GDAP1, RRP15, GPNMB, BST1, ATP6AP2, TSC22D3, MFN2, ARL3, SERPINB1, DNAJC5, MAN2A2, MADCAM1, CYP4F3, DEFA1B, P2RX1, HMOX1, SULT1A2, MAP2K1, CLEC11A, GBE1, OSBPL9, PRKACA, LRRN1, MMP9, TIMP1, GAPDH, S100P, ANLN, PGLYRP1, TMX4, IFT20, GYG1, CACNA2D4, CEBPD, C19orf38, HMGB2, GPR160, MAP1LC3A, KRAS, MAP4K4, AZU1, ACOX1, PRDX5, AGTPBP1, EPC2, PLOD1, HROB, RGL3, CD302, SLC36A1, CD163, AGO4, S100A4, PPP4R2, RPS6KA3, CUEDC1, SULT1A1, BTBD3, GALNT1, S100A6, SPG21, USP3, CTSD, GNB1, MEMO1, BPI, IRS2, CSGALNACT2, PLBD1, NATD1, CARHSP1, ACTR10, USP48, DAAM2, SPOCK1, OSBPL6, DLEU7, GGT1, UGCG, DEFA4, ATP11A, APMAP, AGFG1, HMGCR, ATP5MJ, NBPF10, GNS, TPST1, HP, FBXW11, LETM2, EFNA5, SIRPB1, MACROH2A1, ZNF185, LIPA, CTSG, KCTD20, UBE4B, PPFIA1, PTPRN2, XRCC4, KRT23, HADHB, KIAA2013, RAB27A, ACP3, AP3S2, CEACAM6, CSTA, ZNF586, PPP2R5A, FCN1, LTB4R, CRISPLD2, SPP1, PAPLN, RTN4, RHOA, RAB31, FAM120A, LRRC75A, VCAN, GRN, CPNE2, CLEC4D, AURKB, CORO1C, ZBED1, ASB9, ANKRD34B, SEMA5A, PXK, ELANE, SLC44A1, GTF2I, ARHGAP19, FGR, ERICH1, COL7A1, DRC12, SNX3, APAF1, MEGF9, PSRC1, ARHGEF40, MPO, CD14, DAG1, LSM1, ARMC2, NPLOC4, SERINC3, GLIS2, MACF1, GLTP, CKAP4, MYO5A, OR2A1, GTF2H2, PABPN1L, PPARG, PPT1, CLMN, SLC2A5, APLP2, CIDEB, EMB, TFDP1, NPL, OTULINL, HSD17B12, CCDC13, AK4, NT5DC3, CEACAM8, ERG, RPH3A, SCAMP4, PRAM1, MCEMP1, SLC37A3, METTL9, FCAR, AZI2, TKT, PLP2, ARHGAP44, DNAL1, TSHZ3, MMP24OS, PADI4, HEY1, COQ7, NPR3, NUMBL, S100A12, ANPEP, TMC4, SPATA6, FAM204A, TMEM170B, VAV3, SLC35D4

Column: Table_1.xlsx-工作表1-Table_S1_Gene_expression_signatures_of_NETs_and_the_coagulation_cascade
Caption: genes positively correlated with CTC counts, we defined a gene expression signature for NETs (**Table S1**)  Click here for additional data file
Genes (19): PADI4, MMP9, F8, F13B, FGG, ELANE, F9, HMGB2, F10, CTSG, FGA, MPO, HMGB1, F7, F5, F13A1, F2, VWF, FGB
